Paper: PMC8236959
Source: Rummagene, which extracts columns of genes from supplementary tables. Genes are given as human symbols even where the study used another organism, and not in the table's order.

Column: Table_3.XLSX-Univariate_cox-Supplementary_Table_S3-1_Univariate_survival_analyses_of_DEAS_for_OS_and_DFS
Caption: prognostic factors. The detailed results of these prognostic AS events are shown in the **Supplementary Table 3**  Click here for additional data file
Genes (561): AAK1, ABCA2, ABCA9, ABCB5, ABCD3, ABLIM2, ACAN, ACOT7, ACSL6, ACTB, ACTN1, ADAM15, ADAMTS12, ADAMTS2, ADAMTS4, ADAMTSL2, ADD1, ADGRG1, ADGRL2, ADRA1A, AFAP1, AHRR, AK2, AK5, AKAP17A, AKAP9, ANK2, ANK3, ANKRD46, AOPEP, AP1S2, APOD, APOLD1, APP, AQP1, ARAP1, ARHGAP19, ARHGAP28, ARHGEF25, ARHGEF39, ARHGEF6, ARHGEF7, ARID5B, ARK2C, ARL4A, ARMC6, ARSG, ASXL1, ATP5MC1, ATXN2L, B9D1, BCAR1, BCL2, BIN1, BMERB1, BOC, BORCS8, BRF1, BTNL9, C12orf76, C16orf89, C19orf53, C2CD5, C5orf58, CA6, CAB39L, CADM1, CALD1, CAMKK2, CAPG, CASKIN2, CAST, CCAR2, CCDC107, CCDC158, CCDC28B, CCL14, CCL28, CCND3, CCSER1, CCSER2, CD44, CD46, CD47, CDCA3, CDCA5, CDCP1, CDHR3, CDIP1, CDK5RAP2, CEMIP2, CENPK, CFLAR, CHD6, CHEK1, CHORDC1, CLASP2, CLDN11, CLDND1, CLEC16A, CLEC1A, CLEC7A, CLSPN, CLSTN1, CNTNAP3, COASY, COBLL1, COL16A1, COL18A1, COL4A6, COL6A3, CORO7, COX4I1, COX6C, CROT, CRTC1, CSDE1, CSMD2, CSNK1G3, CTNND1, CX3CL1, CXCL12, CYB561A3, CYB5R5, CYRIB, DAPK2, DBNDD1, DCAF6, DENND1A, DENND5B, DEPDC5, DIXDC1, DLG1, DLX4, DNAAF5, DNAJC7, DNASE1L3, DNMT3A, DPF2, DST, DTNA, DUSP14, DUSP6, DUT, DYNC1I2, DZIP3, ECHDC2, ECM2, EEF1A1, EEF1D, EGFL7, EGFLAM, EIF3H, EIF5A, ELK4, ELMOD3, EML3, ENSA, ENTPD1, EPB41, EPB41L1, EPB41L2, EPB41L5, EPDR1, EPHA7, EPN2, ERBIN, ERG, ERMP1, ESR1, EVI5L, EXOC6, EXOC7, EZH2, F8, FAM117A, FAXDC2, FBLN2, FBLN5, FBXO5, FDPS, FGF1, FGF13, FGFR1, FKBP8, FLNB, FLVCR2, FNDC3B, FOXM1, FOXP2, FRMD6, GABARAP, GAS7, GBGT1, GCNT2, GET1, GFOD1, GK, GLUL, GNAS, GNE, GPAM, GPT, GSDMD, GSN, GSTM5, HAPLN3, HCAR1, HDAC4, HDAC7, HHAT, HIRA, HMGB1, HNRNPA2B1, HNRNPF, HNRNPL, HS2ST1, HSPB7, HTRA3, HYAL1, IAH1, IFNLR1, IHO1, IL17RE, IP6K2, IPO11, IQCH, IQGAP2, ISLR, ITGA7, ITGB4, ITGBL1, ITIH5, ITSN1, JAM2, JCHAIN, JUP, KANK1, KIAA1217, KIDINS220, KIF21A, KIF4A, KLC2, KSR1, L3MBTL4, LAS1L, LATS1, LEPR, LETM2, LHFPL2, LIG1, LIMCH1, LIMS1, LONRF1, LRRC23, LRRC32, LRRC46, LRRC49, LRRFIP1, LRRIQ3, LRRN2, LRTOMT, LSP1, LUC7L, LY6K, LYNX1, MACROH2A1, MAF1, MAGED2, MAGOHB, MAP1LC3A, MAP2K6, MAP2K7, MAP3K20, MAP4K4, MAPKAP1, MAPT, MARK3, MAST1, MAST4, MBNL2, MCF2L, MCM7, MCU, MDK, MELK, MEST, MGLL, MID1, MINK1, MMP19, MOK, MON1A, MORF4L2, MORN1, MPPED2, MROH1, MRPL32, MRPL55, MRTFB, MTA1, MTA3, MTMR1, MTMR3, MTSS1, MXI1, MYL6, MYO18A, MYO19, MYO1C, MYO6, MZB1, NACA, NAT1, NAV1, NAV2, NBPF14, NCALD, NCOA7, NDRG2, NDUFA3, NEDD4L, NEDD9, NEIL3, NEK2, NFASC, NFATC4, NFIB, NFYA, NGLY1, NINJ2, NMT2, NPAS3, NPEPPS, NPHP1, NPIPA8, NPLOC4, NPNT, NR1H3, NR4A1, NR4A2, NSFL1C, NTF4, NTM, NUDT4, NUMB, OARD1, ODF2, OLFM2, P2RY6, P4HA3, PAAF1, PAIP1, PAK6, PARD6G, PARPBP, PBX3, PC, PCDH11X, PCDHA1, PCDHA5, PCGF5, PCLO, PCNX2, PCSK5, PCYT2, PDE4DIP, PDLIM5, PDP1, PDZRN3, PFKM, PHACTR2, PHF19, PI4K2A, PIK3R1, PINLYP, PKD1L2, PKM, PLAGL1, PLEKHA1, PLEKHG5, PLEKHM3, PNKD, PPFIBP1, PPIH, PPP1R1A, PPP6R2, PRKACA, PRKAG2, PRKAR1A, PRKAR1B, PRKCE, PRMT2, PRRG1, PRSS23, PSMG4, PSPH, PTGER3, PTPRM, PTPRS, RAB30, RAB7A, RAD51, RAD51B, RAPGEF3, RARB, RBM26, RBM33, RBP7, RCAN1, RCAN2, RDM1, RGS3, RHOT1, RIC8B, RIMKLB, RNF180, RPL13, RPL18A, RPL28, RPL32, RPL6, RPP38, RPS21, RPS27A, RPS3A, RPS6, RTKN, RTN4, RUBCN, RUFY3, RUMY1, RUNX2, RXRA, S100A1, SAA2, SCHIP1, SEC16A, SEPTIN11, SEPTIN6, SEPTIN8, SEPTIN9, SERPINB5, SETBP1, SF3B1, SGO1, SH3BP2, SH3YL1, SIRAL2, SLC13A3, SLC14A2, SLC16A3, SLC1A2, SLC25A16, SLC25A25, SLC2A13, SLC35A2, SLC37A4, SLC41A3, SLC50A1, SLC66A2, SLC67A1, SLC9B2, SLMAP, SMARCC2, SMYD3, SNRNP70, SOHLH2, SORBS1, SORBS2, SOX15, SPAG9, SPATA2, SPECC1, SPEF2, SPIN2A, SPON2, SPSB3, SPTBN1, SRBD1, SSBP3, ST3GAL3, ST6GALNAC6, STARD10, STAT1, STRAP, SULT1A3, SULT1A4, SVEP1, SVIL, SYBU, SYNE3, TACC1, TANK, TAOK3, TBC1D16, TCF12, TCF7L2, TECR, TGFBR3, THOC5, TMC6, TMEM145, TMEM184A, TMEM237, TMEM242, TMEM45A, TMEM87A, TMEM8B, TMEM94, TNC, TNFRSF10C, TNFRSF19, TOM1L2, TPD52, TPM1, TPM2, TPRG1, TPST2, TRAK1, TRIB1, TRIM36, TROAP, TSC22D1, TSGA10, TSHZ2, TSSC4, TTC7B, TUBB3, TWF1, UBE2J2, UGP2, UNG, UNKL, UQCC6, USP6, USP6NL, VPS29, VWA5A, WARS1, WEE1, WNK1, WWP2, YME1L1, ZBTB45, ZFYVE21, ZKSCAN5, ZNF106, ZNF143, ZNF263, ZNF331, ZNF385A, ZNF527, ZNF540, ZNF561, ZNF574, ZNF587B, ZNF670, ZNF695, ZNF765, ZNF791
